Gene lists read by software from the paper's tables and supplementary files (Rummagene). Names were converted to human gene symbols, whatever the organism studied; row order is not kept.

Genes (60): DNMT3B KMT2A LZTS1 CD58 BAX IRAK1 CCND2 CREBBP JAK1 BCL3 DNTT MAP2K4 RAD54B RHOA DNMT3A TNFRSF13B CCND3 GATA3 KMT2D PIK3CA BCR IRF4 BCL10 IRAG2 BIRC3 AKT1 BCL9 XPO1 LMO2 FOXP1 MYC PIK3CD NFKB2 TNFAIP3 PARP14 CARD11 SF3B1 EIF4A1 IRAK4 ATM MLLT10 MYBL1 CXCR5 ALK RAG1 BCL7C DTX3L DDX3X TBL1XR1 NOTCH2 ATR MAP3K1 EZH2 MEF2B MTOR STAT6 FGFR1 CDK6 BCL6 CD28
Column: wjon-13-038-s001.docx-0-Tumorbiopsy
Caption: the mutations that were found are listed along with their predicted damaging effect here (**Supplementary Material 1**)  Somatic mutations detected in tumor biopsies  Click here for additional data file

Paper: PMC8913013
